Source: Rummagene, which extracts columns of genes from supplementary tables. Genes are given as human symbols even where the study used another organism, and not in the table's order.

Genes (6): TNNT2, MYH7, RYR1, LMNA, SELENON, TNNI3
Column: 1750-1172-8-91.nxml--Gene; 1750-1172-8-91.pdf-2-Gene
Caption: their involvement in the disease phenotype. Only intronic polymorphic variants were detected in TPM3, ACTA**1**  Summary of the coding polymorphic variants found in CFTD-LVNC genesSEPN1RYR1MYH7LMNATNNT2TNNI3

Paper: PMC3695851
